Paper: PMC4281301
Gene lists read by software from the paper's tables and supplementary files (Rummagene). Names were converted to human gene symbols, whatever the organism studied; row order is not kept.

Column: NIHMS641840-supplement-S22.xlsx-H1-TF
Caption: **Supplementary Table 22**
Genes (49): USF2, EGR1, NANOG, EP300, MAFK, FOSL1, RAD21, POU5F1, SP2, ATF3, GABPA, TEAD4, BRCA1, JUND, CHD2, JUN, CHD1, BACH1, SRF, CEBPB, USF1, MXI1, BCL11A, SP4, MAX, NRF1, YY1, CTBP2, ZNF143, TCF12, CTCF, SP1, MYC, HDAC2, POLR2A, TBP, EZH2, REST, RFX5, SIX5, TAF1, ATF2, RBBP5, SUZ12, SIN3A, TAF7, KDM5A, GTF2F1, RXRA

Column: NIHMS641840-supplement-S22.xlsx-K562-TF
Caption: **Supplementary Table 22**
Genes (98): SMARCB1, BACH1, PHF8, GATA1, NR2C2, STAT2, RFX5, ZBTB7A, EGR1, NR2F2, JUNB, TRIM28, YY1, CHD1, BRF2, USF2, ZNF274, HDAC6, STAT1, REST, NFE2, SETDB1, BHLHE40, SP2, GTF2F1, PML, CBX3, TAF7, BCLAF1, POLR3G, POLR2A, CTCFL, HDAC1, ZBTB33, SRF, CHD2, CEBPB, MYC, KDM5B, NELFE, FOSL1, MEF2A, E2F6, USF1, ATF1, GATA2, NRF1, UBTF, STAT5A, SIX5, ZNF263, TAL1, BDP1, HDAC8, CTCF, JUN, NFYA, RBBP5, GTF2B, SMARCA4, RAD21, TBL1XR1, POLR3A, SP1, TEAD4, ATF3, MAZ, MXI1, SPI1, MAFF, HMGN3, RCOR1, GTF3C2, ETS1, GABPA, SAP30, CCNT2, E2F4, BCL3, BRF1, MAX, JUND, THAP1, TAF1, SIRT6, TBP, FOS, MAFK, ZNF143, IRF1, ARID3A, SMC3, NFYB, HDAC2, EZH2, ELK1, EP300, ELF1
